Paper: PMC3892944
Gene lists read by software from the paper's tables and supplementary files (Rummagene). Names were converted to human gene symbols, whatever the organism studied; row order is not kept.

Column: SCIENTIFICA2013-637629.pdf-6-PSMA5; SCIENTIFICA2013-637629.pdf-7-PSMA5; SCIENTIFICA2013-637629.pdf-8-PSMA5
Genes (7): PSMA4, PSMA8, PSMA6, PSMA2, PSMA7, PSMA3, PSMA1

Column: SCIENTIFICA2013-637629.pdf-14-PSMC1; SCIENTIFICA2013-637629.pdf-15-PSMC1; SCIENTIFICA2013-637629.pdf-16-PSMC1; SCIENTIFICA2013-637629.pdf-17-PSMC1
Genes (5): PSMC4, PSMC5, PSMC6, PSMC2, PSMC3

Column: SCIENTIFICA2013-637629.pdf-18-PSMC1; SCIENTIFICA2013-637629.pdf-19-Unnamed_2; SCIENTIFICA2013-637629.pdf-19-PSMC1
Genes (6): PSMC6, PSMC5, PSMC1, PSMC2, PSMC3, PSMC4

Column: SCIENTIFICA2013-637629.pdf-20-PSMD11; SCIENTIFICA2013-637629.pdf-24-PSMD11; SCIENTIFICA2013-637629.pdf-27-PSMD11; SCIENTIFICA2013-637629.pdf-28-PSMD11
Genes (13): PSMD9, PSMD6, PSMD5, PSMD14, PSMD8, PSMD10, PSMD7, PSMD2, PSMD4, PSMD12, PSMD13, PSMD1, PSMD3

Column: SCIENTIFICA2013-637629.pdf-21-PSMD11; SCIENTIFICA2013-637629.pdf-23-PSMD6; SCIENTIFICA2013-637629.pdf-25-PSMD11; SCIENTIFICA2013-637629.pdf-26-PSMD7; SCIENTIFICA2013-637629.pdf-28-Unnamed_1
Genes (14): PSMD7, PSMD6, PSMD13, PSMD4, PSMD1, PSMD8, PSMD11, PSMD5, PSMD12, PSMD3, PSMD9, PSMD2, PSMD14, PSMD10

Column: SCIENTIFICA2013-637629.pdf-29-PSMD12
Genes (23): PSME4, PSMC6, PSMD13, PSMC3, PSMD2, PSMD5, PSMC2, PSMD7, PSMD14, PSMC1, PSMD6, PSME3, PSMD1, PSMD10, PSMD4, PSMC5, PSMD3, PSMC4, PSMD11, PSME2, PSME1, PSMD9, PSMD8
